Paper: PMC11549355
Source: Rummagene, which extracts columns of genes from supplementary tables. Genes are given as human symbols even where the study used another organism, and not in the table's order.

Column: 41467_2024_53954_MOESM1_ESM.pdf-0-Unnamed_0
Genes (48): AK4, HBEGF, NTRK3, PDGFRB, ABL2, PDGFRA, PBK, PIM1, AXL, RASSF2, PLK2, NTRK2, CCNB1, HSP90AA1, CDK1, MET, EPHA3, DCLK1, CCL2, TRIB1, TK1, PHKG1, TGFBR2, DTYMK, PAK3, NRP1, DCX, PRKG1, AURKB, SOX9, PDGFRL, TRIO, FGFR1, DCLK2, DGKB, CDK6, CKB, MYLK, SGK1, CALM2, EGFR, TNK2, FGFR3, CCNB2, TRIB3, ERBB3, SQSTM1, TGFBR3

Column: 41467_2024_53954_MOESM1_ESM.pdf-1-Unnamed_0
Genes (10): PBK, CDK1, CCNB1, NTRK2, SOX9, CCL2, MYLK, CCNB2, AURKB, TK1

Column: 41467_2024_53954_MOESM1_ESM.pdf-2-Cancer_type
Genes (53): ATF3, HES4, MXD3, MYOG, JUNB, CREB3L1, HMGA1, SPIB, ID2, FLI1, TSC22D1, PPARA, FOXJ1, ID1, FBN1, ZFP36, SOX4, NR1I3, MXD1, FOS, HMGB2, IKZF1, MECOM, ETS2, CARHSP1, KLF4, PLSCR1, THYN1, ZNF90, HNF4A, CENPA, NFIB, BHLHE40, ZNF385B, PRRX1, HMGB1, STAT1, MEF2C, KLF6, PRDM1, FOXM1, BMP2, IRF1, DDIT3, ID3, GATA2, FOSB, HMGA2, MAFB, TCF4, SOX2, MAF, HMGN3

Column: 41467_2024_53954_MOESM4_ESM.xls-scenic_specific_regulators-Gene
Genes (21): NR4A1, GATA3, JDP2, MEF2A, ARID3A, STAT6, STAT1, MYB, NFATC2, IKZF3, FOXN2, MBD2, ZBTB18, ZEB1, PPARA, KLF12, IRF5, CEBPA, RARA, FOXN3, RXRA

Column: 41467_2024_53954_MOESM4_ESM.xls-scregclust_specific_regulators-Gene
Genes (26): PLXNA4, CEBPD, ZBTB16, BACH2, ZEB2, ZNF683, TFEC, IKZF2, BCL6, MXD1, TRPS1, MYBL1, ZFAT, HIVEP3, TET2, NR4A2, HES4, IRF7, PLSCR1, CUX2, HOPX, ZNF860, CUX1, JAZF1, AR, BAZ2B

Column: 41467_2024_53954_MOESM5_ESM.xlsx-Blad1-Unnamed_0; 41467_2024_53954_MOESM8_ESM.xlsx-Figure_5A-Unnamed_0
Genes (649): CRX, ZNF282, ETV4, SP110, RXRG, ID3, PRR12, FOXA2, ELF5, FOXD3, YBX1, BHLHE22, OVOL3, SOHLH1, NKX2-3, TSC22D4, ZFP1, EBF1, DRGX, HOXD11, POU3F1, HOXB2, HLF, ATOH1, RELB, KLF13, NFIX, HOXB8, HOXB6, BHLHE40, ZNF503, PRDM6, KMT2A, OLIG2, ZSCAN18, ELK4, EVX2, CEBPA, ZFAT, NR4A2, ISX, NFATC2, ZFP36, ZNF488, HMGA2, ZNF90, GATA4, CEBPD, HIF1A, SOX21, PRDM13, BHLHE41, EGR4, NFE2L2, ZFPM2, ONECUT2, HOXA2, KLF3, NME2, BATF2, ARID5A, ZFP92, ZBTB41, FOS, OVOL1, SOX11, FEV, MEF2A, FOSB, SPDEF, PRRX2, MSX2, BCL11A, SOX9, ZSCAN16, ID4, ZBTB20, CXXC5, SPEN, ZNF506, HOXC13, LHX9, REPIN1, STAT4, ERG, FOXP2, VAX2, ZNF415, ZNF397, ZNF69, MBNL2, ZBTB7C, MYOD1, YBX3, NR1D1, ETV1, FOSL2, NFXL1, HOXA13, HAND2, ZNF609, ETV6, ATF5, PHOX2A, DPF3, NR1H4, ATF4, ISL2, NR1I2, CDX2, FOXM1, TAL1, HMGB3, H1-10, HOXA10, ASCL4, H1-3, MYCN, RFX4, KLF2, PAX2, ZNF644, ZNF621, SHOX2, ZIC5, TFDP2, CHD9, TSHZ2, ZNF277, PHF1, GATA6, NR1I3, TCF20, SEMA4A, THYN1, TP53, ZNF384, ZNF66, EN2, ZNF827, BARX2, SOX6, PPARA, ZBTB10, ZIC2, KDM2B, POU3F2, RFX2, ZBTB1, ONECUT3, H1-2, AKNA, SNAI1, WT1, DLX2, MSC, IRF8, NKX3-1, TBX18, POU4F3, NFATC1, ZNF662, ZNF655, SOX8, ETV5, NEUROD2, POU2F3, BPTF, ZEB2, ONECUT1, GATA2, HEY2, ZNF280B, PBX1, ZBTB37, BNC2, HOXA9, ZNF804A, FOXO3, MXD3, ATF3, HOXB3, EN1, FOSL1, NFATC3, CEBPB, PLSCR1, SIM2, NFIA, HES4, HOPX, ZNF625, MBD6, NR3C1, HHEX, LCOR, LHX2, PITX2, DRAP1, ZNF765, SP8, ZNF800, ZNF30, RBPJ, AR, RFX8, SALL4, LHX1, ASCL1, AHCTF1, FOXJ1, POU3F3, ZNF134, OTP, JUND, ARID5B, TIPARP, JUNB, NFE2L3, PAX3, SOX5, SOX18, TSC22D1, MACF1, ASH1L, HOXA3, HIC1, DNMT1, TIGD4, ZNF667, PLAG1, NR0B1, ZNF528, H1-5, EGR1, RORB, HMGB2, DMBX1, KLF7, SP140, ZNF217, SRCAP, IRX6, TRPS1, NFIL3, IRX5, ETV7, ZNF703, DEPDC1, SP100, THRB, GLIS3, HOXD9, NKX6-1, SOX17, CSRNP3, RXRA, ZNF292, ZFP28, ZNF296, FOXC1, INSM1, JUN, ZNF571, PBX3, PGR, NHLH1, SOHLH2, NR5A2, ZNF141, POU2AF1, PTF1A, IRF9, IKZF5, TBX2, ETS1, HMGA1, ZIC4, ZNF284, MEIS2, DLX5, ZNF658, CREBZF, MXI1, HEYL, ID2, MYT1L, ASCL2, CSRNP2, TSHZ3, MSX1, LHX4, NR6A1, MITF, HES1, RUNX2, TSC22D3, ZNF331, TBX21, LTF, ZNF681, HOXA6, NFKB2, DMRTA1, GFI1B, TFCP2L1, MXD1, FOXD2, STAT2, ZNF761, ZNF750, CHD7, ZNF431, ZNF831, FOXN2, ZNF679, BARHL1, NKX2-5, ZNF518A, ARX, TWIST1, HOXC8, FOXL2, FOXF1, BAZ2B, MECOM, DLX1, E2F7, ZNF878, ZNF462, POU5F1B, PLXNC1, GLI3, RUNX3, BNC1, NFKB1, FOXN3, ZNF577, NEUROD1, SREBF2, HNF4A, STAT1, BCL6, ESR1, SP6, NR2F2, ESR2, SALL1, ZNF665, ZNF385D, RUNX1, CREB3L1, FOXE1, NKX2-1, KLF11, EMX2, CARHSP1, HES5, MYC, OLIG1, ARID3B, PURG, SP9, ZBTB32, EGR2, ELF3, ZNF212, NR4A3, NKX6-2, BATF, BMP2, MBD2, NCOA3, CCDC17, CENPA, E2F2, HOXD13, MAFF, NHLH2, MESP1, MYBL2, SREBF1, MAFB, HLX, CUX2, FOXA1, FOXQ1, ZFHX3, CREB3L3, TCF4, NEUROG1, SNAI3, ZNF646, HMGB1, FOXB1, NFATC4, ZNF395, KCMF1, NEUROD6, FOXL1, NKX2-2, IKZF1, ZNF98, KDM2A, JDP2, HOXA11, EBF4, ZNF404, NPAS3, JAZF1, ZMAT3, SORBS2, FOXC2, HOXB1, DLX3, ZNF880, TFDP1, SNAI2, TFAP2B, LHX8, TCF7, TP73, MYSM1, DEK, ZNF704, FOXS1, TCF7L1, SIX3, TFAP2A, KLF12, ZNF165, FOXI1, IKZF3, SOX15, ZNF428, CREM, H1-1, HOXC11, TP63, POU5F1, PLAGL1, BACH1, POU2F2, ZNF469, NFE2L1, GPR155, PLXNA1, TFAP2C, ZNF888, SCML4, NFIC, HOXC9, PITX1, MAFK, HEY1, MEIS3, ZNF83, MKX, SP3, HES2, CREB5, SCX, MXD4, REL, IRX4, SON, ID1, MYRF, TEAD4, ZBED2, SOX14, ZNF727, ETV3L, HES6, HOXA7, TEAD3, SPI1, ZNF425, ZNF117, ZNF683, ZBTB43, DACH1, KLF6, SATB2, HMX1, TWIST2, SATB1, SOX13, ZNF677, ZNF334, ZNF367, ETS2, ZFP2, ZFP36L2, FOXO6, ZNF783, ZNF711, IRX1, IRF4, PLXNA4, FLI1, SKIL, ZBTB16, IFI16, PBX4, ST18, ZNF385B, SMYD3, ARID3A, ZEB1, ZNF552, ELK3, EBF2, RBPJL, DNTTIP1, HMGN3, SOX4, LIN28B, ZFP36L1, HMBOX1, GRHL2, KLF10, XBP1, NANOG, RFX6, ZNF451, DLX6, ZNF114, PRRX1, DMTF1, SCRT1, FOXN4, MEIS1, LEF1, SIX2, TBPL1, MECP2, BCL6B, SOX7, MEF2C, ZIC3, ZNF592, DDIT3, ZNF418, ZNF778, SOX10, NKX3-2, EZH2, IRX2, ZNF700, EPAS1, KLF4, PAX8, DBP, ZNF610, ZNF581, ZNF365, IKZF2, MYOG, IRX3, ZNF549, ZNF362, PRDM1, KLF9, ZNF652, MAF, OTX2, ZNF536, HOXB5, HOXB9, ZNF267, HOXC10, ZFHX4, ISL1, HIF3A, H1-4, E2F1, NR3C2, TET2, MLXIPL, HOXD10, KDM5B, TGIF1, HOXB4, ZNF559, ZNF154, TBX10, SOX3, SOX2, MYBL1, NR2F1, ZBTB18, PAX9, ZNF692, FOXD1, IRF6, GTF3A, IRF7, HOXB7, SP7, RORA, IRF1, ZNF786, GRHL1, TBX3, ZMAT1, SCAND3, PPARG, SIX1, GATA3, EHF, ZBTB7A, H1-0, TCF7L2, MTERF3, BATF3, BCL11B, PROX1, GRHL3, FIZ1, NFIB, TFEC, ZNF708, CSRNP1, ZNF322, HNF1B, CXXC4, HOXA5, SPIB, FOXP1, NFAT5, KLF5, MET, ZGPAT, ZNF540, MYT1, AHR, MYB, DLX4, ATOH7, FBN1, GLIS1, HOXB13, ELF1, OSR2, HOXD1, EGR3, AEBP1, NR4A1

Column: 41467_2024_53954_MOESM8_ESM.xlsx-Figure_1C-Unnamed_0
Genes (55): CUX1, ATF3, POU2F2, BCL6, CUX2, TFEC, IRF7, BCL11A, TCF4, KLF4, HIVEP3, MXD1, EOMES, POU2AF1, TET2, CEBPD, BNC2, PLXNA4, BAZ2B, ZNF683, FOS, RORA, SPIB, TBX21, ZEB2, STAT2, HES4, SPI1, MEF2C, IRF8, KLF12, BACH1, EBF1, ETS1, MAFB, TCF7L2, ZBTB16, FOSB, MYBL1, PAX5, TRPS1, ETV6, PLSCR1, NR4A2, RUNX2, BACH2, TCF7, FOXO3, RUNX3, HOPX, CREB5, LEF1, ZFAT, BCL11B, CEBPB

Column: 41467_2024_53954_MOESM8_ESM.xlsx-Figure_3B-Unnamed_0
Genes (114): TGFBR2, PLXNA4, DLX5, SOX11, DEPDC1, PLXNA1, CHD7, BUB1, CEBPD, KLF10, DCLK2, AHR, EPHA2, TRIB3, EPHA3, TGFB2, CREBZF, CCNB2, PRDM1, PLK1, PLK2, ATF3, AURKA, EZH2, NRP2, CALM2, MYBL2, SOX6, NFE2L3, HMGB1, MAP3K1, PDGFRA, TNK2, ZFP14, CKB, H1-3, ZNF708, PBX1, HMGB2, MACF1, ZKSCAN1, REV3L, HES6, NEK2, TK1, PAK3, ETV1, ERBB3, DTYMK, ZMAT3, ZNF75A, PDGFA, SOX2, CCND1, MXD3, TRIO, FAM20C, H1-1, CRIM1, BHLHE41, NR2F1, SKOR2, CXXC5, PBK, ATF6B, CDK1, NTRK3, TWIST1, BUB1B, HMGA1, STK17A, AURKB, H1-4, CDKN1A, FGFR3, HMGA2, JUND, OLIG1, E2F1, H1-5, TTK, YBX1, DCX, CCNB1, SOX4, MECOM, CDK6, SOX9, MET, ID3, NTRK2, HOXB9, NRP1, NFIB, MAPK10, IRS2, E2F8, DEK, FEZF1, CENPA, CIT, MYLK, DDIT3, HES4, SQSTM1, HOPX, IRF1, ZNF431, EPHA4, AXL, DCLK1, DDR1, HOXB2, FOXM1

Column: 41467_2024_53954_MOESM8_ESM.xlsx-Figure_4B-Unnamed_0
Genes (349): OLIG1, HOXB5, GLI3, ZNF581, MAFF, ARX, H1-5, ZFHX3, CREB5, SEMA4A, NFIC, ZFP36L1, ARID5B, TCF7L2, LCORL, IRX6, JUN, YBX1, LHX1, NHLH1, AHR, SOX10, HEYL, BNC2, HEY2, HES1, SOX2, SOX4, FOXM1, FOS, ID4, IRX2, TFAP2A, ATF3, RXRG, EBF1, OVOL1, TBX2, XBP1, DACH1, BMP2, ST18, MECOM, SIX3, LTF, DLX1, ZNF727, ZBTB18, KLF12, DLX5, NPAS4, MEIS1, ETV1, SATB2, MYT1L, CXXC5, BARHL2, HMGB2, NME2, SMAD9, EPAS1, ID1, RUNX1, POU4F1, MSANTD1, ZNF536, SHOX2, PROX1, NKX6-2, SORBS2, DLX2, NHLH2, PITX2, CREM, MXD3, HHEX, L3MBTL4, SOX7, SOX8, FOXP2, ZFP36, HOPX, NR4A2, FOSB, ZSCAN16, BATF3, KLF7, BATF, PAX3, PBX3, GATA2, TBX3, PRRX1, THRA, MACF1, SPI1, SREBF2, PHOX2A, PKNOX2, ATOH1, IRF5, NR2F2, LHX6, DPF3, ONECUT3, BARHL1, ZEB1, PLAGL1, ZEB2, MYT1, MYRFL, SREBF1, EBF3, NKX2-1, FOXA2, CENPA, H1-1, NFIB, ZIC3, ZNF519, ZNF503, GLIS3, MSC, FBN1, YBX3, NFIX, PRDM1, OSR2, ASCL2, LEF1, SIX1, ZNF90, POU3F2, ONECUT2, E2F7, HMGB1, TBX18, SP9, FOXD3, SOX5, ERG, SIM2, NR5A2, MBD6, KLF2, DACH2, MBNL2, LHX9, NKX2-2, SOX11, BHLHE41, STAT1, TSC22D3, NPAS3, ZNF804A, IRF8, RORB, EVX2, OLIG2, MET, ZNF385D, EGR3, BCL11A, FOXJ1, SOX3, ZBTB38, HMGA1, DEPDC1, SCML4, CEBPD, LHX8, NEUROD6, FOSL2, HMGA2, NKX6-1, H1-3, ETV7, KLF15, ZNF804B, E2F1, INSM2, IFI16, REL, E2F2, SMAD1, HLX, UNCX, MYRF, BCL6B, BARX2, TCF4, ISL1, FLI1, BCL6, MAF, ZNF385B, ZNF488, SIX2, NFATC1, TBX15, MEF2A, TLX3, NFATC2, GPR155, ZIC1, NPAS1, FOXC2, POU4F3, TSHZ2, SOX14, LYL1, GLI2, KLF9, ZNF521, CUX2, ZSCAN5A, TP63, REST, RORA, PLXNA4, POU2F2, MEOX1, H1-4, MYB, CSRNP3, PHOX2B, NFE2L1, FOXQ1, NEUROD2, TFAP2B, SNAI2, IRF1, ATF5, MYBL2, EOMES, TCF24, SOX18, NKRF, HLF, HEY1, ZNF618, SP8, ATF4, MEF2C, MXD1, INSM1, H1-0, NR2E1, KLF4, ID3, ID2, ZFP2, EZH2, CEBPA, TAL1, TWIST2, ZNF331, PLSCR1, NPAS2, ZMAT4, HMGB3, DMRTA1, HMX1, GRHL2, HES4, HMGN3, PBX1, ASCL1, ELK3, MEIS2, STAT4, ETV6, SPDEF, CEBPB, ZNF878, DRGX, ZNF467, SOX9, HES6, NR2F1, SCRT1, NR4A3, AEBP1, LBX1, SOX17, TFEC, PRDM16, ZNF134, NR1H3, ZBTB7C, ETS1, ZFP36L2, MYC, NEUROD1, JUND, PTF1A, KLF6, TEAD2, HAND2, FOXF1, FOXP1, MAFB, HOXC10, FOXS1, ZFHX4, SP100, EGR1, NEUROG1, FERD3L, ZNF365, ETS2, HES5, MXI1, IKZF1, BCL11B, SOX6, EGR2, DBX2, SOX15, TSC22D1, DDIT3, MKX, BHLHE22, TSC22D4, NR4A1, FOXC1, HIF3A, BHLHE40, RUNX3, FEV, SMAD7, HAND1, TFAP2D, KCNIP3, TWIST1, HIVEP3, DEK, FOXF2, JUNB, TBR1, HOXA3, MSX1, RFX4, LMX1A, NFKB1, DBP, ZNF367, ETV4, ZBTB20
